Paper: PMC9066803 (part 2 of 2)
Source: Rummagene, which extracts columns of genes from supplementary tables. Genes are given as human symbols even where the study used another organism, and not in the table's order.

Column: Table_1.xls-Table_S4-Unnamed_7
Caption: Click here for additional data file
Genes (1651): A2M A4GALT ABCA6 ABCA8 ABCA9 ABCC9 ABCG2 ABHD2 ABI3BP ABL2 ABLIM1 ACAN ACKR3 ACO1 ACSL5 ACTA2 ACTB ACTG2 ACTN1 ACTN4 ACTR1A ACTR2 ACTR3 ADA ADAM10 ADAM17 ADAM9 ADAMTS1 ADAMTS2 ADAMTS4 ADAMTSL4 ADAR ADCY3 ADCY5 ADD3 ADGRA2 ADGRD1 ADGRE5 ADGRF5 ADGRG6 ADGRL4 ADH1B ADH1C ADI1 ADIRF ADM ADRA2A AEBP1 AHNAK AHNAK2 AHR AKAP1 AKAP12 AKAP13 AKR1C1 AKR1C2 AKT3 ALDH1A1 ALDH1A2 ALDH1A3 ALG13 AMOTL1 AMOTL2 ANAPC16 ANGPT1 ANGPT2 ANGPT4 ANGPTL2 ANK2 ANKH ANO1 ANP32B ANTXR1 ANXA1 ANXA2 ANXA4 ANXA5 ANXA7 AOC3 AOX1 AP1S2 AP2A2 AP3S1 APOC1 APOD APOE APOL1 APOL2 APOL3 APOL6 APOLD1 APP AQP1 ARHGAP1 ARHGAP21 ARHGAP26 ARHGAP28 ARHGAP29 ARHGAP31 ARHGDIB ARHGEF3 ARHGEF7 ARID5B ARL4A ARL4C ARL6IP1 ARL6IP5 ARPC2 ASAP1 ASPN ASS1 ASXL2 ATF3 ATF4 ATL2 ATN1 ATP1A2 ATP1B2 ATP2B1 ATP2B4 ATP5F1B ATP5F1E ATP5MC2 ATP5ME ATP5MK ATP5PF ATP6V0D1 AXL B2M B4GALT1 B4GALT5 BAG3 BASP1 BAZ1A BAZ2B BCAM BCAP31 BCL6B BCL7B BGN BHLHE40 BHLHE41 BICC1 BIRC3 BMP4 BMP5 BMPER BMPR2 BMX BNC2 BRD2 BRK1 BST2 BTF3 BTG1 BTG2 BTN3A1 BTN3A2 C11orf96 C12orf57 C14orf132 C17orf58 C19orf12 C1QTNF1 C1R C1S C21orf91 C3 C5orf15 C5orf24 C6orf62 C7 CA3 CA5B CAB39L CALCOCO2 CALCRL CALD1 CALM2 CALM3 CALR CALU CAMK2G CAMK2N1 CAMTA1 CAP1 CAP2 CAPG CAPN2 CAPN6 CAPNS1 CAPZA2 CAPZB CASC3 CASP4 CASQ2 CAV1 CAV2 CAVIN1 CAVIN2 CAVIN3 CBX6 CBX7 CCDC107 CCDC3 CCDC50 CCDC68 CCDC71L CCDC80 CCL19 CCL2 CCL4 CCL5 CCN1 CCN2 CCN5 CCND1 CCNL1 CCNT1 CCNY CCPG1 CD109 CD151 CD200 CD248 CD276 CD302 CD34 CD40 CD44 CD47 CD52 CD55 CD59 CD63 CD69 CD74 CD82 CD9 CD93 CD99 CDC42EP3 CDC42EP4 CDH11 CDH5 CDK11B CDKN1A CDO1 CDS2 CEBPB CEBPD CELF2 CEMIP2 CEP68 CERT1 CFD CFH CFLAR CGNL1 CHCHD10 CHD1 CHI3L2 CHIC2 CHMP3 CHMP4B CHMP5 CHORDC1 CHRDL1 CHRM3 CHST1 CHST15 CILP CIRBP CKB CLDN10 CLEC14A CLEC3B CLIC1 CLIC2 CLIC4 CLMN CLMP CLSTN2 CLSTN3 CLU CMIP CMKLR1 CNDP2 CNN1 CNN3 CNPPD1 CNTN4 COL12A1 COL14A1 COL15A1 COL18A1 COL1A1 COL1A2 COL3A1 COL4A1 COL4A2 COL4A5 COL4A6 COL5A1 COL5A2 COL6A1 COL6A2 COL6A3 COL8A1 COLEC12 COLGALT2 COMP CORO1C COX20 COX5B COX6A1 COX6C COX7A1 COX7A2 COX7C COX8A COXFA4 CPAMD8 CPD CPE CPED1 CPM CPQ CPVL CPXM2 CRABP2 CREB5 CRIM1 CRIP2 CRISPLD2 CRLF1 CRTC3 CRYAB CS CSDC2 CSDE1 CSF1 CSGALNACT1 CSRNP1 CSRP1 CSRP2 CST3 CSTB CTHRC1 CTNNAL1 CTSC CTSH CTSK CTSS CX3CL1 CXCL10 CXCL11 CXCL12 CXCL14 CXCL16 CXCL2 CXCL9 CXCR4 CXXC5 CYB5R3 CYBRD1 CYCS CYGB CYLD CYP1B1 CYP4B1 CYTL1 CYYR1 DAAM1 DAB2 DACT3 DBI DBN1 DCN DDIT4 DDR2 DDX17 DDX21 DDX3X DDX3Y DDX5 DECR1 DEFB1 DENND5A DES DHRS3 DHRS7 DHX36 DIAPH1 DIO2 DKK3 DLC1 DLL1 DMD DMPK DMTN DNAJA1 DNAJA4 DNAJB1 DNAJB9 DNM1 DOCK4 DPT DPYSL3 DRAM1 DRAP1 DSE DST DSTN DTX3 DTX3L DUSP3 DUSP5 DUSP6 DYNC1LI2 DYNLT1 ECE1 ECHS1 ECM1 ECM2 ECRG4 EDIL3 EDNRA EEA1 EEF1B2 EEF2 EFEMP1 EFHD1 EFNA1 EFNB2 EGFL7 EGFLAM EGFR EGR1 EGR2 EHD2 EHD4 EIF1 EIF2AK2 EIF3B EIF3H EIF4A1 EIF4A3 EIF4B EIF5 EIF5A EIF5AL1 EIF5B ELK3 ELL2 ELN ELOC EMCN EMP1 EMP2 EMP3 ENAH ENDOD1 ENG ENPP1 ENTPD1 EPAS1 EPB41L1 EPB41L2 EPDR1 EPHA3 EPHX1 EPN2 EPS8 EPSTI1 ERAP1 ERAP2 ERG ERMP1 ERO1A ERRFI1 ESAM ETS1 ETS2 EWSR1 EYA1 EYA4 EZR F2R F2RL2 F3 FADS1 FADS2 FAM107A FAM107B FAM114A1 FAM180B FAM3C FAM43A FAM53C FAP FAS FAU FBLIM1 FBLN1 FBLN2 FBLN5 FBN1 FBXO32 FCGRT FDFT1 FEZ1 FGF10 FGF7 FGFR1 FGL2 FHL1 FHL2 FIBIN FIBP FILIP1 FILIP1L FKBP1A FKBP4 FKBP5 FKBP9 FLNA FLNB FLOT1 FLRT2 FLT1 FLT4 FMO2 FMOD FN1 FNIP2 FOSB FOXC1 FOXC2 FOXD1 FOXO1 FOXP1 FOXP4 FRMD6 FRY FRZB FST FSTL1 FSTL3 FTH1 FUS FXYD1 FXYD5 FXYD6 FYB1 FYN FZD1 FZD4 FZD6 FZD7 G0S2 G6PC3 GABARAPL1 GADD45A GADD45B GADD45G GALNT1 GALNT15 GALNT16 GAPDH GARRE1 GAS6 GAS7 GASK1B GBP1 GBP2 GBP3 GBP4 GCH1 GDF10 GEM GFPT2 GFRA1 GGT5 GIMAP4 GIMAP7 GIMAP8 GLG1 GLIPR2 GLIS2 GLUL GNAI2 GNAS GNG11 GNG12 GNG5 GNL3 GOLIM4 GPC3 GPC4 GPI GPM6A GPM6B GPNMB GPRC5A GPRC5C GPX3 GPX4 GRINA GSN GUCY1A1 GUCY1B1 GUK1 GXYLT2 H2AZ1 HAS2 HBA1 HBA2 HBB HBP1 HCFC1R1 HCLS1 HDGF HEBP2 HEG1 HERPUD1 HES1 HEXIM1 HEYL HIF1A HINT1 HIP1 HIPK2 HLA-A HLA-B HLA-C HLA-DMA HLA-DMB HLA-DOA HLA-DPA1 HLA-DPB1 HLA-DRA HLA-DRB1 HLA-DRB5 HLA-E HLA-F HMBOX1 HMGCS1 HMGN1 HNRNPA1 HNRNPA2B1 HNRNPC HNRNPF HNRNPH1 HPCAL1 HS3ST1 HSD11B1 HSP90AA1 HSP90AB1 HSP90B1 HSPA13 HSPA1A HSPA1B HSPA2 HSPA5 HSPA6 HSPA8 HSPB1 HSPB6 HSPB7 HSPB8 HSPD1 HSPE1 HSPG2 HSPH1 HTRA1 HYAL2 HYCC1 HYOU1 ICAM1 ID1 ID2 ID4 IER2 IER3 IER5 IFI16 IFI27 IFI44L IFI6 IFIH1 IFIT3 IFITM1 IFITM2 IFITM3 IGF1 IGF2 IGFBP2 IGFBP3 IGFBP4 IGFBP5 IGFBP6 IGFBP7 IL11RA IL15RA IL17D IL17RD IL18BP IL1R1 IL32 IL33 IL6 IL6ST ILF2 ILK ING1 INHBA INMT INO80C INPP1 INPP5A INSIG1 IPO7 IQGAP1 IRAG1 IRF1 IRS2 ISG20 ISLR ITGA1 ITGA2 ITGA6 ITGA7 ITGA8 ITGA9 ITGB1 ITGB5 ITGBL1 ITM2A ITM2B ITM2C ITPRID2 ITPRIPL2 ITSN1 ITSN2 JAG1 JAM2 JAM3 JCAD JUN JUNB JUND KANK2 KBTBD2 KCNA5 KCNAB1 KCNE4 KCNMA1 KCNMB1 KCNN3 KCTD12 KDELR2 KDM6B KDR KDSR KHDRBS3 KIF13A KIF1C KLF10 KLF2 KLF4 KLF5 KLF6 KLF9 KTN1 LAMA2 LAMA5 LAMB1 LAMB2 LAMC1 LAMP1 LAP3 LAPTM4B LBH LCP1 LDB2 LDB3 LDHA LDHB LDLR LDOC1 LEPR LGALS3 LGALS3BP LGI4 LHFPL2 LHFPL6 LIMA1 LIMCH1 LITAF LMNA LMO2 LMO4 LMOD1 LONRF1 LOX LOXL1 LPAR1 LPAR6 LPP LRATD1 LRCH1 LRP1 LRP5 LRRC17 LRRC59 LRRFIP1 LRRFIP2 LRRN4CL LSP1 LTBP1 LTBP2 LTBP3 LTBP4 LUM LY6E LYST MAF MAFB MAFF MAN1A1 MANF MAOA MAP1A MAP1B MAP1LC3B MAP3K1 MAP3K20 MAP3K3 MAP3K5 MAP4 MAP7D3 MAPRE1 MAPRE2 MARCKS MARCKSL1 MAT2A MATN2 MCAM MCL1 MDFIC MDK MEDAG MEF2C MEF2D MEOX2 METRNL MFAP4 MFAP5 MFGE8 MGAT1 MGLL MGP MGST1 MGST2 MGST3 MIDEAS MIDN MINDY2 MITF MME MMP19 MMP2 MMRN1 MMRN2 MPDZ MPZL1 MR1 MRPL18 MRPL32 MRPL33 MRTFB MSC MSI2 MSN MSRB3 MSX1 MT-ATP6 MT-CO1 MT-CO2 MT-CO3 MT-CYB MT-ND1 MT-ND2 MT-ND3 MT-ND4 MT-ND4L MT-ND5 MT1A MT1E MT1G MT1M MT1X MT2A MTHFD2 MTURN MTUS1 MVP MX1 MX2 MXI1 MXRA5 MXRA7 MYC MYCT1 MYH11 MYH9 MYL12A MYL12B MYL6 MYL9 MYLK MYO10 MYO1C MYOC MYOCD MYOM1 NABP1 NACA NAMPT NAP1L1 NASP NAV1 NBL1 NBN NCOA7 NCOR2 NDRG1 NDRG2 NDUFA1 NDUFB10 NDUFB2 NECTIN2 NEDD9 NEGR1 NET1 NEU1 NEURL1B NEXN NFASC NFATC2 NFE2L2 NFIX NFKB1 NFKB2 NFKBIA NFYB NGFR NHERF2 NIBAN1 NID1 NINJ1 NNMT NOP58 NOSTRIN NOTCH3 NOTCH4 NPDC1 NPM1 NPNT NPR3 NPTN NR1D1 NR2F2 NR3C1 NR4A1 NR4A2 NREP NRGN NRIP1 NRN1 NRP1 NRP2 NT5E NTN4 NTRK3 NUAK1 NUB1 NUCLEOLIN NUDT4 NUFIP2 NUTF2 OAF OAS3 ODF2L OGN OLFML2A OLFML2B OMD OPTN OSER1 OSMR OSR2 OSTN PABPC1 PACSIN2 PALLD PALM PALMD PAM PAPPA PAPSS2 PARM1 PARP14 PARP9 PATL1 PAWR PBXIP1 PCDH18 PCOLCE PCOLCE2 PCSK5 PDCD4 PDE2A PDE3A PDE5A PDGFRA PDGFRB PDGFRL PDIA6 PDK4 PDLIM1 PDLIM3 PDLIM5 PDLIM7 PDZRN4 PECAM1 PENK PER2 PERP PFDN5 PFN1 PGF PGM5 PGRMC1 PHC2 PHLDA1 PHLDB2 PHPT1 PI16 PICALM PID1 PIK3C2A PIK3R1 PIK3R3 PIM1 PIP4K2A PJA2 PKM PKP4 PLA1A PLA2G2A PLAAT4 PLAC9 PLAT PLAUR PLBD2 PLCB4 PLCXD3 PLEKHH2 PLN PLOD2 PLP2 PLPP1 PLPP3 PLS3 PLSCR1 PLSCR4 PLTP PLVAP PLXDC1 PLXDC2 PLXNC1 PLXND1 PMEPA1 PML PMP22 PNMA1 PNPLA2 PNRC1 PODN PODXL POMP POSTN PPA1 PPDPF PPFIBP1 PPIA PPIC PPIF PPM1L PPP1CB PPP1R12A PPP1R12B PPP1R12C PPP1R14A PPP1R15A PPP1R15B PPP1R18 PPP1R3C PPP2R5A PPP2R5C PPP2R5E PPRC1 PRCP PRELP PREX2 PRKCH PRKG1 PRNP PROCR PRPF38B PRRC2C PRSS23 PSAP PSMA3 PSMA4 PSMB2 PSMB3 PSMB9 PSMD4 PSME1 PSME2 PTBP1 PTCHD1 PTGDS PTGFR PTGFRN PTGIS PTGS2 PTHLH PTK2 PTMA PTMS PTN PTP4A3 PTPN13 PTPN14 PTPRB PTPRC PTPRF PTPRM PTTG1IP PURB PXDC1 PXDN PXN RAB11A RAB13 RAB1A RAB23 RAB27A RAB30 RAB31 RABGAP1 RABGAP1L RAC1 RAC2 RALGAPA2 RAMP2 RAMP3 RAN RAP1A RAP1B RAPGEF5 RARG RARRES1 RASD1 RASL12 RASSF2 RASSF3 RBBP6 RBCK1 RBM25 RBMS1 RBPMS RBPMS2 RCAN2 RCN1 RCN3 RDH10 RDX RECQL RELA RERGL RESF1 REXO2 RGCC RGL1 RGMA RGS16 RGS2 RGS5 RHOA RHOBTB3 RHOJ RHOQ RNASE1 RND3 RNF19B RNF213 RNF24 RNH1 ROBO4 ROCK1 ROCK2 RORA RORB RPL10 RPL10A RPL12 RPL13 RPL13A RPL15 RPL18 RPL18A RPL19 RPL21 RPL22 RPL23A RPL26 RPL27 RPL27A RPL28 RPL29 RPL3 RPL31 RPL32 RPL34 RPL35 RPL35A RPL36 RPL37 RPL37A RPL38 RPL39 RPL4 RPL41 RPL5 RPL6 RPL7 RPL7A RPL8 RPL9 RPLP0 RPLP1 RPLP2 RPN2 RPS11 RPS12 RPS13 RPS14 RPS15A RPS16 RPS18 RPS19 RPS21 RPS24 RPS25 RPS26 RPS27 RPS27A RPS29 RPS3 RPS3A RPS5 RPS6 RPS7 RPS8 RPS9 RPSA RRAS RSU1 RTN3 RUNX1T1 RYBP S100A10 S100A11 S100A13 S100A16 S100A4 S100A6 S1PR1 S1PR3 SAMD9L SAMHD1 SAT1 SBDS SBSPON SC5D SCARA3 SCARA5 SCARB2 SCD5 SCRN1 SCUBE2 SDC2 SDCBP SEC14L1 SEC24D SEC31A SEC61B SELENOM SELENOW SEMA3C SEMA5A SEMA6A SEPTIN11 SEPTIN6 SEPTIN7 SEPTIN8 SEPTIN9 SERPINB1 SERPINB9 SERPINE1 SERPINE2 SERPINF1 SERPING1 SERPINH1 SERTAD1 SESN3 SETBP1 SFPQ SFRP1 SFRP2 SFRP4 SFSWAP SGCA SGMS2 SH3BGR SH3BGRL SH3BGRL2 SH3BGRL3 SH3D19 SH3KBP1 SH3PXD2A SH3PXD2B SHANK3 SHC1 SHE SHFL SIRPA SIX1 SKIL SLC19A2 SLC1A5 SLC25A23 SLC25A25 SLC25A37 SLC25A39 SLC25A4 SLC25A5 SLC25A6 SLC29A1 SLC2A1 SLC2A3 SLC38A1 SLC39A14 SLC3A2 SLC40A1 SLC44A2 SLC4A7 SLC7A2 SLCO3A1 SLFN11 SLFN5 SLIRP SLIT2 SLIT3 SLITRK4 SLPI SMAP2 SMC4 SMIM10 SMIM14 SMIM3 SMOC1 SMOC2 SMTN SNCG SNRK SNRPG SNTA1 SNX9 SOCS1 SOCS2 SOCS3 SOD2 SOD3 SORBS1 SORBS2 SORT1 SOX18 SOX4 SOX9 SP100 SP110 SPARC SPARCL1 SPATS2L SPCS3 SPEG SPINT2 SPOCK1 SPON1 SPON2 SPOP SPPL2A SPRY1 SPRY2 SPRYD3 SPTAN1 SPTBN1 SQSTM1 SRD5A2 SRF SRGAP1 SRGN SRPX SSC5D SSPN ST3GAL1 ST6GAL1 STAT1 STAT2 STAT3 STAT5A STC1 STEAP4 STING1 STK17B STMN1 STOM STXBP6 SULF1 SULF2 SUSD5 SVEP1 SVIL SWAP70 SYNE2 SYNM SYNPO SYNPO2 SYPL1 TACC1 TAF13 TAGLN TAGLN2 TAOK3 TAP1 TAP2 TAPBP TAPBPL TBC1D1 TBL1X TBX2 TBX3 TCEAL3 TCEAL4 TCF4 TCF7L1 TCF7L2 TEAD3 TEK TENT4B TENT5A TFAM TFG TFPI TGFB1I1 TGFB3 TGFBI TGFBR2 TGFBR3 TGM2 THBD THBS1 THBS2 THBS4 THRA THSD4 THY1 TIE1 TIMP1 TIMP2 TIMP3 TINAGL1 TIPARP TIPE1 TJP1 TLE1 TLN1 TLNRD1 TLR4 TM4SF1 TM4SF18 TMBIM1 TMED5 TMEM119 TMEM123 TMEM176A TMEM176B TMEM181 TMEM204 TMEM205 TMEM219 TMEM47 TMEM88 TMOD1 TMOD3 TMSB10 TMSB4X TMT1A TMX1 TNFAIP1 TNFAIP2 TNFAIP3 TNFAIP6 TNFRSF10B TNFSF10 TNFSF13B TNFSF14 TNIP1 TNS1 TNXB TOB1 TOB2 TOMM20 TOMM7 TP53INP2 TPM1 TPM2 TPM3 TPM4 TPP1 TPPP3 TPT1 TRAFD1 TRAM2 TRIB1 TRIB2 TRIM22 TRIM25 TRIM47 TRIM69 TRIM8 TRIP10 TSC22D1 TSC22D3 TSHZ2 TSKU TSPAN11 TSPAN14 TSPAN18 TSPAN5 TSPAN7 TSPYL2 TTLL7 TUBA1C TUBB TUBB4B TUBB6 TULP4 TXN TXNIP UACA UAP1 UBA2 UBB UBC UBE2D3 UBE2H UBE2J1 UBE2L6 UBE2S UBL3 UCHL1 UGCG UGDH UQCRB UQCRH UQCRQ USP53 USP8 UTRN VAMP3 VAMP5 VASN VASP VAT1 VCAM1 VCAN VCL VEGFA VEGFB VGLL3 VGLL4 VIT VMP1 VPS13D VWF WARS1 WDR1 WFS1 WNK1 WTAP WWTR1 XAF1 XBP1 XG YBX1 YBX3 YWHAB YWHAH YWHAZ ZBED3 ZBTB20 ZBTB21 ZC3H12A ZC3H15 ZC3HAV1 ZDHHC9 ZEB2 ZFAND5 ZFHX3 ZFP36 ZFP36L1 ZFP36L2 ZFYVE21 ZMIZ1 ZNF106 ZNF267 ZNF385A ZNF423 ZNF664 ZNF703 ZNF704 ZNFX1 ZNHIT1 ZYX
